Paper: PMC7393919
Source: Rummagene, which extracts columns of genes from supplementary tables. Genes are given as human symbols even where the study used another organism, and not in the table's order.

Column: 13075_2020_2266_MOESM5_ESM.docx-0-Unnamed_0
Caption: Total RNA was isolated using TR**I**  Additional file 5: Supplemental Table I. Human primers used for real-time PCR
Genes (15): CCL7, CHI3L1, CXCL12, CXCL2, ERG, FAP, FGFR1, FLI1, ICAM1, IL6, IL6R, JUP, POSTN, SNAI1, TIMP1
